Source: Rummagene, which extracts columns of genes from supplementary tables. Genes are given as human symbols even where the study used another organism, and not in the table's order.

Genes (43): ADGRE1, ADGRG3, AHSP, ALDH2, ALPL, ANPEP, BCL6, BMX, CARD6, CASP5, CEP19, CHSY1, CLEC12A, CLEC12B, CST7, CUL4A, DYSF, FCGR1A, GYPA, HAUS4, HK1, ICAM1, IFIT1B, IL1B, IL3RA, KREMEN1, MEFV, MGAM2, MMP8, MMP9, NQO2, NR6A1, ORAI2, PIK3AP1, SEMA4A, SLC25A44, SLC26A8, SLC6A6, SSH1, TECPR2, TLR5, TMTC1, TREML2
Column: life-15-01270.nxml-Table_6-Gene_Symbol

Paper: PMC12387295
